Source: Rummagene, which extracts columns of genes from supplementary tables. Genes are given as human symbols even where the study used another organism, and not in the table's order.

Genes (8): AQP4 GAPDH GFAP ICAM1 IL10 IL6 PTGS2 VEGFA
Column: fphar-16-1534729.nxml-TABLE_1-Genes

Paper: PMC12095300
